Paper: PMC9214050 (part 2 of 2)
Source: Rummagene, which extracts columns of genes from supplementary tables. Genes are given as human symbols even where the study used another organism, and not in the table's order.

Column: mmc5.xlsx-Markers_list-cluster_10; mmc5.xlsx-markers_cluster10-Unnamed_0
Caption: defined by identifying DEGs in each cluster with combined p values less than 0.05 (**Table S4**)  Table S4. Cluster markers
Genes (512): MTDH DHX15 DOLK EIF4A1 MESD ORMDL2 LAPTM4A GPAA1 KTN1 SNX2 MDK PMEL TM2D2 RTN4 KRTCAP2 STIP1 LBR XRCC6 COPS6 ITM2B ILF3 SRSF7 SURF4 APP PTTG1IP PRRC2C ATF6B CLN6 RBBP7 SMC1A C5orf15 RABAC1 DBN1 IK SCRG1 HELLS HSP90AB1 DARS1 PDIA4 TWSG1 GLT8D1 SAFB TMEM98 RNASEH2A PLRG1 HSPA13 GMNN TCP1 HSP90B1 TM9SF2 B4GAT1 IGDCC3 IDH1 SNX14 TUBA1A F2R GPM6B CCT8 MTREX PGK1 TMEM47 CDH2 CCDC14 FUBP1 PSMB3 PLS3 TYMS TFG LOXL3 DNAJC9 BZW1 LMAN2 TXNDC12 HNRNPA3 ESCO2 PBK ADH5 PDIA3 RER1 LDHB SC5D HSD17B12 C1GALT1C1 RPN1 PRCP UBA2 SLC16A1 GART ALG8 ALG6 HNRNPK CERS4 OCIAD1 ARV1 RNF13 ARPC3 MYH10 SRSF5 MTHFD1 B2M TMX1 PRMT1 HM13 PTPRZ1 PBDC1 BUB3 SYPL1 HYAL2 CALM1 PSMB2 TMEM50A ATP5F1A KIFC1 PSMD3 PRKCSH RTN3 MANF MYO6 MAD2L1 UBC SEC11C LMNB1 SRRM1 PRSS23 DHCR7 NEU1 ATP1A1 CYBA ATP1B3 SEC63 SUCLG1 CALU ADAM9 HNRNPH2 ENO1 ANP32E TCEAL9 SEC11A SLC39A6 NASP RPN2 FGFR1 TERF1 DDX5 GPC3 LMAN1 CHRNA5 HNRNPA2B1 HDAC2 NKTR PDIA6 CDK1 TTC19 ARL6IP5 SF3B1 SRSF10 DDRGK1 HNRNPU TSPAN6 PLP1 AUP1 RSRP1 DAD1 RBBP4 VCAM1 TMEM38B KHDC4 PSAT1 PNISR JAM2 ACTB MED4 UBXN4 FZD2 HSPA5 SSB NUDT5 SPCS2 PIGU SNRPB2 TMEM165 PPT1 BCAP31 WSB1 MCM7 HNRNPDL NTRK2 SPNS1 MRPL39 NCSTN TTC14 SSR4 LIG1 MINPP1 EMC7 ERGIC2 EPM2AIP1 CKB TMCO1 PSMC4 EFHC1 KHDRBS1 UXS1 TTYH1 PSMD1 NDUFB11 ATAD5 MCM2 NDFIP1 UNC50 TMED7 ATP6AP2 PLTP NHLRC3 TUBB RTCB GOLT1B XRCC2 DDX24 TYRO3 DDB1 DDX39A ABCA5 PPA1 DDR1 CANX TMEM161A TUBB4B CLSPN TECR HACL2 CENPT PKM SON N4BP2L2 SARAF SFPQ TSPAN3 CCT5 GUSB TMEM97 NDUFA12 TMEM68 TMBIM6 AAAS UGP2 EMP2 ERP44 TMEM205 FBLN1 ACADVL RCN2 PLD3 YIPF3 TCTN3 CALR TRAM1 SRP54 HSPA9 APLP2 MFSD2A G6PC3 SLC39A1 NPM1 GGH DYNC1I2 CHID1 NUSAP1 PSMC6 ACAT2 P4HB BCAM DHX9 TUFM AURKB DLK1 TMED9 TMEM39B NAE1 PSMC1 CPSF3 HMGCR SERPINE2 TMEM123 HNRNPR FKBP10 RGMA FAM133B CDK5RAP3 TM9SF3 APLP1 EBP WLS SGCE SMC4 ELOVL5 TMEM147 LRPAP1 KIFBP C21orf58 NAP1L4 SLC3A2 ATXN10 GMPS MCM5 TMEM59 NAALAD2 HACD3 BTBD17 ERP29 CCT7 SMARCA5 ATRAID REC8 RCN1 KPNB1 HNRNPD NSMCE4A LGALS3BP SMARCA1 ARGLU1 MAGED1 MCM3 NUCB2 DERL1 HLA-A PAM NOP56 NUP93 PCDH11X CD47 OSTC FBXO21 ABHD3 UQCRC1 ACTR3 PCNA PSAP PHGDH ALDH7A1 PAPSS1 FEN1 LEPROTL1 PNN HNRNPF SF3B2 RDX UBB LUC7L3 USP11 BSG DNAJA1 CPXM1 TMX2 PSMD7 SPCS1 PARP1 HSPA8 FADS1 NELL2 CCT6A CYBC1 ORMDL1 SLC2A1 LAPTM4B KDELR1 PDPN UBA1 CSE1L PSMC2 CEBPZ SLC16A9 ZDHHC13 LAMP2 TMEM18 FAM3C WDR54 POLR2J3 CCT3 XBP1 NUDC ZMPSTE24 EDNRB SQLE DDX1 DNAJB11 CTSB XRCC5 METTL3 CTSV REEP5 HTATSF1 CNPY3 DDX3X HAT1 PPIB HSP90AA1 PCMT1 HMGXB4 ACTL6A IMMT SFRP2 HNRNPM ORC6 DEGS1 SPARC SFRP1 CD63 RO60 SELENOS MAGOH APMAP QTRT1 PON2 SRSF2 SERPINH1 LRP2 NUP85 PTPRA TMED2 CRISPLD1 VCP CPVL VRK1 RFC4 RFT1 MLEC ITGB1 RRM1 EIF4A3 CTSL RBM39 CXADR PSMA4 SREK1 PA2G4 IFNGR1 CD46 OTUB1 SLC39A7 MGST1 PPP1R12A RAD21 TMEM87A MAGED2 HEXB KDELR2 TIMP1 PSIP1 SNRNP70 DCAF13 LAMP1 RNF167 FKBP2 FUS TMED10 GPC4 TPBG FDFT1 POR RARS1 CXCR4 NUCB1 RAE1 MEST CCT4 PAICS PTX3 MSH6 FGFBP3 ITM2C SCAP EXT2 SLC1A3 CLU TMEM259 EXOSC8 CST3 ANP32A ARL6IP6 SOX3 ESYT1 SDC2 CCDC47 CTSC ILF2 PTCH1 HNRNPH3 M6PR LGMN DPAGT1 ATAD1 MFGE8 GPATCH8 PGRMC1 DNAJC1 TAF7 CEPT1 PSMD2 PRDX4 EXTL2 MPDU1 KPNA2 CNIH4 DDOST CADM1 ISYNA1 MDH1 FDPS ARL6IP1 SEC62 PUF60

Column: mmc5.xlsx-Markers_list-cluster_11; mmc5.xlsx-markers_cluster11-Unnamed_0
Caption: defined by identifying DEGs in each cluster with combined p values less than 0.05 (**Table S4**)  Table S4. Cluster markers
Genes (203): TUBA1C PSAP GLIPR1 PHGDH HSPB1 FHL1 RHOB GADD45B JUN RAB5A TUBB2A ITPRID2 SNRPN EIF2S2 S100A11 MYH9 SQSTM1 BTG3 SFRP2 PTP4A1 BZW1 TPM4 CAVIN1 RHOC ILK KLF10 GLIS3 SERTAD1 RNF126 FLNA SNAPC1 COL1A1 XPOT TGIF1 SPARC TAGLN2 GNG12 C6orf141 EMP3 CNN2 WEE1 TAX1BP3 RPS27L SHMT2 LMNA PLAU EGR1 GAP43 ASNS DPH3 RAB13 APOE KLF6 B2M PRDX6 PDLIM1 ANXA5 IER2 REXO2 ZYX CAPN2 ACTN4 S100A10 OCIAD2 YBX3 EFNB2 EIF5 CASP3 BRD2 GEM TUBB6 AMOTL2 TPM1 PDLIM7 C1orf52 DDIT4 SESN2 ERRFI1 CSRP1 NOP58 SLC3A2 CYSTM1 WNT2B CLU CALU CDH6 NECTIN2 PEA15 CDC42EP1 CALD1 AJUBA HSP90AA1 CD63 RRAS2 APLP2 NUAK2 HERPUD1 HLA-B PDLIM3 TRIB3 MYL9 CYCS PMAIP1 GNL2 HMGA1 ZFP36L2 TIMP1 FADS3 CCN1 WLS HCFC1R1 BEX2 FAM3C GJA1 BAX BEX1 YARS1 CLIC1 YWHAZ WDR1 NXF1 CCN2 RALA IER3 JAG1 ELOC PDLIM2 CAVIN3 UPP1 UCHL1 ZMAT3 ATF3 DUSP1 BBC3 CDKN1A MYL12B CA2 MYDGF DUSP10 NLRP1 WARS1 PHLDA3 LRATD2 HSPA9 SLC7A5 CNN1 ADM PPP1R15A CNN3 CDH2 DDX21 GADD45A EPHA2 ARF1 TRIP6 ACTG1 ACTB HEXIM1 FTL PIM1 CAP1 ANXA1 TPBG ANKRD45 KRT8 S100A6 EIF4EBP1 TCP1 HSPA5 ANXA2 CRABP2 CLIC4 LHFPL6 XBP1 IFRD1 IRS2 SDC2 TAGLN MYL12A TRAF4 PALLD BLOC1S2 OAZ1 SLC1A5 IFITM3 CITED2 DAPK3 CLDN6 VCL TNFRSF12A MAFF EZR PLK2 AKAP17A EIF1 RSU1 ATF4 TRIB1 DDIT3 DCBLD2 COTL1 RCN1 CEBPG

Column: mmc5.xlsx-Markers_list-cluster_12; mmc5.xlsx-markers_cluster12-Unnamed_0
Caption: defined by identifying DEGs in each cluster with combined p values less than 0.05 (**Table S4**)  Table S4. Cluster markers
Genes (404): RPS25 VBP1 CWC15 PPP2R1A RBX1 PARK7 ESD FDFT1 SNRPF MRPS18C TRIAP1 EXOSC8 HSBP1 GPX4 UQCC2 SKA2 RPL35A IMMP1L TTK PSMB3 RPL35 H3-3A CCNA2 CCT7 SNRPD1 HNRNPA2B1 IFITM3 NDUFAF2 SNRNP40 RSL24D1 PSMA3 HNRNPDL NDUFA6 MORF4L2 RPLP0 XRCC5 CRABP2 COX7B PTMA CENPW GGCT COX8A TMA7 MDH1 EEF1D GMNN AP2S1 CMSS1 ATP5ME MRPL52 ACTL6A PSMB6 UBE2L3 RPS27A RPL28 PSMD7 API5 RPL24 ACTB RPS20 RPL30 CLTA NDUFB8 BZW1 SNRPG ATP5MJ PSMB1 BOLA3 PSMB2 DPY30 PRDX6 RPL38 PSMA1 ISYNA1 ITGB3BP PTTG1 CDC20 MTHFD2 RPL14 EIF3I RPLP2 CACYBP SOD1 NUSAP1 UQCRFS1 ATP5PO SSBP1 FAU GPX1 SNU13 CALM2 RPS17 CENPN LSM3 RPL22 RPS7 RAN SPC25 MIF HSPB1 ATP5MF ATP5F1B UTP18 LYPLA1 PPA1 DMAC1 RPS24 TUBA1C RTRAF COX6C LSM4 RPS8 TYMS RRM2 KPNA2 TIMM8B UBA52 SNRPB2 EEF1E1 DNAJC8 YWHAE LDHB TPRKB SLIRP MRPL12 RPS26 SUB1 NPM3 RPL31 RPS15 SMS NDUFA5 NDUFB2 SDCBP RPL18A CCT8 CCNB1 UCHL1 RPL7 PPIA ALDOA VDAC3 ATP5MC1 NPM1 RPL39 CKS1B SUMO1 CIAO2B EIF3K PCNA GDI2 NAA10 NDUFA11 PSMA7 PBK SAE1 CNN3 PRDX1 ATP5MG PSMD8 ATP5MC2 RPA3 NDUFS6 MRPL21 GSTP1 HSPE1 BANF1 RANBP1 ANAPC11 PSMA5 NDUFB4 RPL27A SMIM30 ATP5PD TCEAL4 ARF4 SNRPD2 VRK1 NBEAL1 NDUFB6 ELOC RAC1 TMSB15A COA4 ATP5IF1 ID3 HMGN2 COPS9 RPS18 SKP1 LSM6 TALDO1 STRAP YBX1 RPS6 RPL17 SAP18 PFN1 TCEAL9 RPL23 MRPS6 HDAC2 RNF181 ERH RPL36 RPL11 NME1 RPS3A PHPT1 PRDX3 CCT2 RPL26 OST4 EIF4A1 DSTN PAIP2 UBE2C DTYMK BIRC5 UBC PFDN2 NOP10 NDUFS5 ANAPC13 MAD2L1 UBE2N NUCLEOLIN MAGOHB ATP5PF RAB11A EIF4E APRT ELOB SRP9 TUBB4B HNRNPK CYRIB RPS12 DYNLT1 RPL27 RBM8A PTGES3 CCDC25 CKS2 ITGAE POLR2L TIMM13 MRPL13 RPS15A CCNG1 RPL12 PRMT1 COPS6 PPP2CA MRPL11 TPI1 CCT6A DBI GAPDH AP1S2 PSMB5 POLR2G CCDC152 NME4 PCNP JPT1 PDCD5 POLR2K SNRPD3 BAX NHP2 TATDN1 SSB PFN2 UBE2D1 RPS27L RPS13 UBE2D3 PSAT1 NDUFAB1 COX7C UQCRB RPSA DYNLL1 RPS21 FABP5 NUTF2 RPS27 RPL34 RPS10 MRPL51 CDK1 TMEM256 MRPL3 NAE1 YWHAQ RPS28 HIGD1A CENPH OLA1 BZW2 EIF3E HINT1 H2AX MDH2 H2AZ1 PSMC3 COX5A GTF2H5 AMD1 UBE2T ENY2 TRMT112 UQCRH C11orf58 NEK2 C1QBP HSPD1 SRSF3 VDAC1 RPLP1 PSMD14 HMGB1 ARPC3 ATP5F1E NDUFB3 HNRNPC LSM7 COX17 PFDN4 TXN MTCH2 ARL2 SUMO2 BUB3 ATP5MK XRCC6 ACTR3 TCEA1 MORF4L1 ROMO1 FKBP3 SNRPC CCDC167 CLNS1A CCT4 PAPOLA PHGDH SF3B5 TOMM7 NDUFAF3 PSIP1 ATP5PB SEC61G HMGB3 EIF2S2 SNRPE CCT5 CYCS RAB1A RPL36A TUBB ENO1 UQCRQ COXFA4 TOMM22 HSP90AA1 DNAJA1 MRPL42 UBL5 HSP90AB1 ATP5MC3 ST13 HMGB2 RPL41 PKM PSMA4 GNAI3 MRPL47 NEDD8 UBE2V2 RPL23A POMP RPL37A PHB1 GLO1 SNRPB ILF2 FARSB ELAVL1 AURKB CCT3 PRDX2 DLGAP5 RNASEH2A UQCR10 LDHA LSM5 RPL21 CAMTA1 UBB NDUFA12 LAMTOR4 PSMC6

Column: mmc5.xlsx-Markers_list-cluster_13; mmc5.xlsx-markers_cluster13-Unnamed_0
Caption: defined by identifying DEGs in each cluster with combined p values less than 0.05 (**Table S4**)  Table S4. Cluster markers
Genes (430): JUP SCG5 ATP1A3 CCNI FIBP CCDC112 CDC42 RAB18 GNG3 PHF21A ARID4A RFX3 NLRP1 PFN2 KAT7 SVBP CLASP2 CSNK1E YAE1 SAMD14 MTF2 PAK5 CERS6 NOVA2 TUBB4A PPP2R2B MINDY2 GDI1 SRP14 EXOC5 GAD2 YIPF4 DTD1 TLE5 ZFHX3 OXA1L TMEM59 PARP6 BAG6 MAPK6 NOS1AP ASPHD1 ZKSCAN1 GABARAPL1 DPYSL4 KIAA1191 MAPK10 ENO2 HERPUD1 UBE2D1 PCBP4 MAP1A NICOL1 KLHL24 NKX2-1 RASGEF1B NOL4 BEX2 KHDRBS1 LHX6 KDM5B STX12 SGCB CEP170 OAZ2 SCGN SLC32A1 BBLN CXXC5 COA8 GSE1 CXXC4 PIGP STMN2 AKAP6 NEDD4L TTC3 KLC1 NDUFA5 LCOR BMERB1 MEX3A ELAVL2 RAB6A FBXL16 BEX1 TMSB10 MAP1B ATP5MK CHGB SCAMP5 SP9 EIF3L CELF5 DUSP1 SOX11 SLC8A1 NREP MIDN PRRT2 CELF4 LRCH2 EIF3H TCF12 DSTN EEF2 TUBA1A RAB3A SYT1 KIDINS220 PCSK1N TUBB2B ZNF358 KLHDC8A RPAIN SARAF SUPT4H1 LGR4 ZNF3 YWHAG ARX SAT2 TIAM2 TRAF4 PROX1 ARHGEF9 MAPRE3 SERINC1 CAMLG ATAD2B PPP1R15A SP8 KIF5A ATP6V1G2 KGD4 DCLK1 NDRG4 FAM89B PPP1R1A RARA ARID4B PCP4 GAD1 PDLIM7 EIF4G2 PLPPR2 ARMCX3 ENAH EIF4A2 PAK2 TIAM1 ZNF580 RPS6KL1 ASCL1 PNPLA8 FTL NFASC TCEAL7 NDUFS7 CITED2 JPT1 DYRK1B NSG1 DYNC1I2 RTN4 ST18 KLF7 DNAJB5 KIF5C GRAMD1A DCX PRKX CCDC28B FAM32A SPAG6 KIF1A SMARCA4 CD200 ONECUT2 POU2F2 NGFR TAGLN3 AK1 FNBP1L NKAIN4 CYB5D2 NACAD UBXN1 SOX4 ATP6V1D MEAF6 PHF21B TMEM123 CELF3 PNMA1 DCTN3 DNAJB9 RND3 CDKN1C DCLK2 ELAVL3 RTN1 CLK1 DLX2 GPC2 CIRBP GAP43 ELAVL4 MARCKS DPYSL3 BEND5 ACTL6B APBB1 RUFY3 SYF2 LZTS1 TERF2IP SLCO5A1 SYP CKB SMDT1 ATAT1 ATL1 SCOC VDAC2 PAK3 GADD45G SHD MXI1 KCNQ2 CDK5R1 PRDX5 SRRM4 H2BC21 PAFAH1B3 SYT5 DYNC1H1 HDAC9 DDAH2 RTN2 TSC22D1 DBNDD1 CEND1 ABAT ATP6V1G1 CPT1C GPR162 ACO2 EPS8L1 GDAP1 SSR4 IFI27L2 CLTB ATP6V1F SYN1 SCG3 YPEL5 CCNDBP1 GNAS ATP6V1E1 NCAN LMBR1L ARMCX6 CD24 ACTB BASP1 OLA1 PBX1 STMN4 AMBN DDX5 STMN3 MLLT11 PFDN4 REM2 DCTN2 UBE3A LRRN3 MAP1LC3B SNRPN YPEL3 CXADR PABPN1 KDM6B RBP1 SLC25A12 TBPL1 GCNT2 GDAP1L1 INA MYT1 MORF4L2 FSCN1 STXBP1 DLX1 TUBB2A SVOP TRAPPC1 MKRN1 ARL8A ZFAND6 LIN28B VEZF1 FLOT1 KLHDC8B TP53I11 NRXN3 PLD3 PIK3R3 FAM177A1 ATP6V0B MIEN1 TPPP3 GABARAPL2 TTC9B TM7SF2 RB1CC1 BTG1 SEC11C CEP15 BEX4 TSPYL4 SEZ6L2 RNF11 GSTA4 ST8SIA5 ECEL1 DPYSL2 MAP6 SNAP25 VAMP2 RIIAD1 APLP1 DNAJC4 CDKN2D CLIC6 SSBP3 TSC22D3 VAT1 ETFB ARL4D MPC1 DYNC1I1 EVL BSDC1 TMEM132A NOVA1 DLX6 LMO1 PTMS CALCOCO1 OS9 WBP2 CRMP1 AFAP1 SNRNP27 RBM3 CSRNP3 VEZT FAM222A PLK3 ZFAND3 FNDC5 ARIH1 CDK5 ZNF254 DST DBN1 SMIM14 PGM2L1 DNAJB6 RBFOX2 H3-3B USP11 GRINA PNRC1 FAM110B MCL1 AUTS2 DLX5 DCC BRD3 RTL8C RUNDC3A DNER SP3 EIF1B HDAC2 INSM1 PHLDB1 STMN1 ATP6V0E2 MOB4 NEFM KMT5C LHX1 EIF1 ZNF583 GPM6A TSG101 UBA1 H2AC25 AKAP9 AKR1C1 FAM222B RCN2 ATCAY RNF5 SMOC1 ACTG1 MEIS3 COX7A2 LBH MAP2 ACVR2B RUNX1T1 KAT6B GSK3B SATB1 KMT2C DYNLRB1 MAPK8 RIPOR1 CYTH2 NAPB MXD4 ADGRG1 GNG2 TLCD3B ZNF428

Column: mmc5.xlsx-Markers_list-cluster_14; mmc5.xlsx-markers_cluster14-Unnamed_0
Caption: defined by identifying DEGs in each cluster with combined p values less than 0.05 (**Table S4**)  Table S4. Cluster markers
Genes (127): RPS13 GDI2 HNRNPA1 RPL12 RPLP2 UBL5 RPL19 RPL21 RPL28 ATP5MJ UBA52 RPLP0 RPL13A RPL9 MT-ND3 ROMO1 RPL23A PSMA4 RPL14 LDHB RPL29 GSTP1 RPS11 RPS27 RPS4X RPL10A RPLP1 HINT1 PRDX6 RPS8 NDUFA13 RPS15A RPS19 CENPN CCNG1 RPL26 ACTB GPX4 PPIA RPS28 UBB RPL7A UQCR10 RPS16 RPL18A RPL30 RPL7 UXT SDCBP RPS17 NDUFS5 RPS23 RPS18 RPL5 RPS3 UQCRB SKP1 SERF2 RPS10 RPL38 HSBP1 ESD RPS14 TMSB15A RPL35A RPS25 RPS20 RPL37 RPL35 RPL23 COX4I1 RPS3A RPL13 ATP5MG RPS29 RPS15 RPS24 EIF3E RPL15 RPS27A COX6C RPS6 RPSA RPL41 FAU RPL6 RPL8 ELOB RPL32 PHPT1 RPL24 RACK1 RPL3 PRDX2 RPS5 RPL11 ATP5MF PFDN5 COX7C RPS9 RPS12 ATP5MC2 RPL36A RPL37A RPS7 NACA RPL36 RPL18 CALM3 NAP1L1 UQCRH RPL31 TRAPPC1 RPL27 RPL10 TUBB RPL17 TOMM7 ATP5ME RPL22 EEF1D SNRPD2 ATP5F1E RPL34 RPL27A RPS21 RPL39

Column: mmc5.xlsx-Markers_list-cluster_15; mmc5.xlsx-markers_cluster15-Unnamed_0
Caption: defined by identifying DEGs in each cluster with combined p values less than 0.05 (**Table S4**)  Table S4. Cluster markers
Genes (51): RPS12 RPS16 RPL27 RPS6 RPL24 RPS13 RPS4X ID1 PTN PPP1R14C RPL37A HOXB2 RPL36A IRX3 CCDC85B RPL37 NPPC RASL11B RPL38 ID2 DRAXIN SMOC1 NRG1 GYPC RPS8 RPS20 POU3F2 EDNRB CERCAM ZNF703 CCDC160 RPS23 TCF12 BOC CD24 CYP26A1 PCDH8 RPL39 MEIS1 QPRT PRTG MEIS2 TSPAN13 PAX3 CRABP1 ADISSP SLC25A6 RFX4 RPL23 H1-0 HOXA2

Column: mmc5.xlsx-markers_cluster00-Unnamed_0
Caption: defined by identifying DEGs in each cluster with combined p values less than 0.05 (**Table S4**)  Table S4. Cluster markers
Genes (74): DYNLL1 CDC20 HMGN1 PYURF PAX6 RPS19BP1 SNRPB BANF1 HMGB2 PRR13 HNRNPK PSMB6 CCNB2 NHSL1 H2AZ1 MORF4L2 RAN HMGB1 MZT1 PTMS FEZF1 SLIRP CCNG1 HMGN2 MTHFD2L NDUFC1 ARL6IP1 RAD21 SMIM30 MRFAP1 TUBA1B RPL36AL PAIP2 HSPE1 PTTG1 CCNB1 POMP CEP70 MRPL51 MARCKS CCN2 CALM3 HMGN3 GPX4 SRI SNRPC HNRNPR HNRNPH3 BIRC5 NDUFB4 NUDCD2 SPA17 SDCBP TMEM256 HNRNPA2B1 LSM5 ARPC5 OAZ1 TXNDC12 NR2F2 KIF9 CTXN1 ODC1 SEC61G HMGB3 NUCKS1 PLIN3 TROAP KRT10 GNG5 THAP2 PSMD10 HNRNPM ERV3-1

Column: mmc5.xlsx-markers_cluster01-Unnamed_0
Caption: defined by identifying DEGs in each cluster with combined p values less than 0.05 (**Table S4**)  Table S4. Cluster markers
Genes (81): CLIC1 BMP7 ORC6 FGFBP3 FST KIFC1 ILDR2 DLK1 CKS1B EPHB1 ISG15 PIF1 SGO2 EMD CENPE HMGB2 KPNA2 C21orf58 RNF26 AMOT H2AX AKAP12 QKI TPX2 S1PR3 RHNO1 NKX2-8 GTSE1 CENPF ZWINT RMI2 UBE2S ASPM CNPY3 TOP2A MBIP EFNA5 MKI67 HOPX CKS2 PLK1 SMC4 H4C3 FBLN1 CDCA3 HHIP FOXM1 NKX2-1 MXD3 AURKA CENPA MLEC HMGN2 PRR13 PCLAF SOX2 SOHLH2 CKAP2 HES4 CCND1 HEY1 NUSAP1 TMEM98 PDPN FOXB1 GMNN NKX2-2 CAPN6 MIS18BP1 MDK OLIG2 UBE2C LITAF PTCH1 PSRC1 AUTS2 SALL1 PIMREG CDK1 FGF19 SHTN1

Column: mmc5.xlsx-markers_cluster04-Unnamed_0
Caption: defined by identifying DEGs in each cluster with combined p values less than 0.05 (**Table S4**)  Table S4. Cluster markers
Genes (88): PLK1 SFRP1 CDCA7 CDCA3 CALM1 GPSM2 RHNO1 GTSE1 CCNA2 KIF20B AURKB CKS1B CENPF KIFC1 UNG TPX2 G2E3 TUBB4B AURKA UBE2C SFRP2 NTRK2 UHRF1 C21orf58 DEPDC1 XRCC2 RACGAP1 NUCKS1 ASPM DHFR CLSPN MXD3 RRM2 CDH7 ZWINT NEK2 PIMREG HJURP KNSTRN LBR DUT TROAP HMGB2 PALLD CKAP2 QKI ARL6IP1 RNF26 CKS2 CDK1 CENPE MIS18BP1 NUSAP1 BIRC5 NR2F1 PSRC1 DTYMK TOP2A CDKN3 PLP1 PIF1 CCNB1 HELLS LMAN1 CENPA MCM10 KPNA2 SGO2 PRSS23 CDCA8 H2AX NUF2 PTTG1 CKAP2L CDC20 MKI67 SOX3 MZT1 TMEM47 DLGAP5 HP1BP3 PRC1 UBE2S BUB3 PAX6 SGO1 CCNB2 SMC4

Column: mmc5.xlsx-markers_cluster08-Unnamed_0
Caption: defined by identifying DEGs in each cluster with combined p values less than 0.05 (**Table S4**)  Table S4. Cluster markers
Genes (749): PNPLA8 NUAK1 TLCD3B SNX4 SNN SH3BGRL3 CCNI UBA1 ZBTB20 SLCO5A1 OAZ1 ACLY NDUFS2 HAGH EYA2 HDAC2 SEMA6D RHOU DNAJB9 ATXN7L3B EVL RCN2 LOXL1 RNF11 CDC42EP3 NOVA1 ZFAND5 PAK1 CMIP ACTB BEND5 STXBP1 DLGAP4 CKB DYNC1LI2 BLCAP TULP4 DYNC1I2 TP53I11 CHGA CRMP1 ATP6V1F WBP2 EIF1 RCOR2 RBPJ UBE2L6 YIPF3 PBX1 DHX36 FANCF CHD7 STMN3 SETBP1 TRH ANK2 CCNG2 PPP1R14C MTURN TAGLN3 EOMES LMBR1L SECISBP2 PRKX ELAVL3 RND3 MAP1LC3B GNG2 CNRIP1 ENO2 TBR1 ELAVL4 ACTC1 SVBP KLHL35 NSG2 SUPT4H1 SNAP25 CSNK1E PCBP4 PBRM1 PIP4P2 MEIS3 RBP1 DOK5 MAB21L1 FSCN1 AK1 HIP1R NHLH1 NRCAM TCAF1 GDI1 SCAMP5 NEFM CLVS1 RUNX1T1 NCAN NRP2 CADM3 MCTS1 CHN1 HID1 YWHAZ YPEL5 GADD45G CHRNA3 TMEM198 UQCRB TUBB2B CARD19 NPTX2 FRYL C12orf76 EXOC5 TPD52 BEX1 TMEM178A ANK3 TUBB2A MAP2 AGO1 PNMA1 MOSPD1 BRD3OS LCOR TRIB2 DUSP1 TRMT9B BAALC NEUROG1 SSBP3 ITFG1 RAB6B SARAF SCRT1 NDUFA5 MMGT1 CHST8 CEND1 TRAPPC6B RND2 COX7A2 NLRP1 CMC1 SLC44A3 CRABP1 ATP6V1G1 IVNS1ABP NRXN1 NDUFA9 RAB5B EIF4A1 CELF3 PHLDA1 SCG2 YPEL1 PSD3 PLXNA2 TOMM20 MAPK8IP1 FRMD4B GPM6A MAPRE2 NAP1L5 LRRN3 EPB41 SINHCAF MMADHC ETNK1 GFRA1 SSTR2 JAG1 DMRTA1 TP53INP2 SLIT1 ATP1A3 DNAJC12 RIC3 MAPK8 ZNF428 ST7 FMN2 DUOX1 CLIP3 CBLB NCOA1 TTLL7 CERS6 SPINK5 PAK5 PLPPR1 TMSB4X EPB41L4A TPPP3 NAPA DBN1 LHX1 RASD1 CD200 FAM241B ELAVL2 CRIPT CLASP2 DLL3 CBFA2T2 TRABD2A ANKRD39 CAMKV BCL2L1 CITED2 KLC1 EBF2 WDR47 NEFL TRIM2 IFRD1 TLE1 CHN2 BHLHE22 PIGP TTC9B MTF2 LTAP1 TMEM59 OXR1 BEX4 CXXC5 SATB1 FMNL2 RTN1 KLHDC8A H2AC6 RBFOX2 CFAP298 NRN1 PPP1R1A CTNND2 PTS POU2F2 NOL4L MYO1B ATCAY MAP4K4 YWHAG ZFP90 SERINC3 ZBTB16 CFL1 NEUROG2 GTF2I TCF4 SPON2 GDF11 RAB3A NEUROD1 THSD7A RAB2A ELOVL4 ATP1B1 DIPK2A CELF5 LNPK H2BC21 PTMS ARSD ZDHHC9 BRSK2 ABRACL TFAP2A GMIP EPS8L1 MTCL1 DUSP4 SRRM3 KDM5B VAT1 DSTN EBF1 CNST INSM1 LRCH4 HPCA CHMP5 ZCCHC17 CIAO2B ZHX1 CELF4 AGPAT1 CBR4 DCLK1 ARMCX3 SEC11C LRRC49 SCG5 FAM110A OLFM1 DAAM1 MFNG DST COX17 SNCG CADPS CPLX2 NUDT4 PBX3 LRRC4C PRRT2 GET1 STMN4 RTN4 VXN SCOC CDKN1C NECAP1 TMEM176A CYTH2 KLF7 SIRT2 CCSAP ONECUT3 PDE2A TMOD2 FNDC5 C1orf122 PPP1R18 SEZ6L2 KLHL24 NHLH2 BARHL2 SNRPN NDUFB8 CXADR NAV1 MOB4 ATP6V1A RGS16 MPP3 BAZ2B RCAN2 PLD3 ZC2HC1A SOX4 TACC2 SEMA6A PNRC1 CNTN2 CALCOCO1 DPYSL4 CHST12 NCAM1 DDA1 PRDX1 TMEM158 SYNE2 JKAMP MAGI1 GDAP1 DNAJB6 TANK SMARCA4 GRINA LHX9 PCSK2 COTL1 LINGO1 MUC3A H3-3B STMN1 SERPINI1 KIF5C GDAP1L1 AFDN NCALD AFF4 ATL1 RNF24 TSC22D3 MAP1B LHX5 EIF1B RGMB ATP6V0A1 EIF4G2 KAT6B ST18 SORBS2 ATP6V0E2 NKIRAS2 PARM1 NICOL1 TRIM36 SRGAP1 DPYSL2 MAPRE3 CCDC90B SESTD1 CEP170 DCTN2 NOVA2 POLB MDGA1 MYEF2 PLK3 LEMD1 BCL7A DYNC1H1 FAM32A GSTA4 CERK TMEM35A PGM2L1 CDC42EP2 DCTN1 KGD4 BTF3L4 RHBDL3 IGDCC3 CHD4 TUBA1A DYRK1B LIMD2 ARL4D NPDC1 HERC1 MTMR9 TSG101 SLU7 SRP14 OSBPL8 MLLT11 HES6 STMN2 SHF CORO1C MORF4L2 RAB10 ZNF664 DBNDD1 SYT5 STARD3NL NCKAP5 PHC2 RBM3 LRCH2 RTN3 NACAD JPT1 PEG10 APBA2 SERINC1 FYTTD1 MAB21L2 MICAL1 BTG1 IER2 PFDN4 TCP10L GAP43 TBCB SAMD5 ARID4A MAPT NECAB3 C14orf132 CSRNP3 POU3F2 VDAC2 LEPROTL1 ZNF608 ZKSCAN1 PARP6 DYNC1LI1 HOMER3 POLR2K TSPAN13 KIF19 EBF3 CCDC167 ACTR10 SESN3 FAM177A1 TP53BP1 MAP1A ARL8A LBH SMIM14 ZFTA NDFIP1 MGST2 MARCKS EDIL3 CDIPT RALGDS CD24 IGSF8 MAML3 DCX GNG3 LHX2 MEX3A RAB6A RSBN1 TXN FOXJ1 PIK3R3 DENND1B FEZF1 CEP15 UBE2E3 AKR1C1 DLL1 DCC ACTL6B CREG2 FGD4 ATP6V1B2 TSNAX TMSB10 NKAIN4 SGCB ARHGEF9 MXI1 SRRM4 OCIAD1 SLC22A17 ONECUT2 NAPB PCMT1 KIF5A SYT1 GABARAPL2 BTG2 INAFM1 FRRS1L MIDN KMT2E GSK3B CHODL EFNA3 ZNF385D LZTS1 VSX1 CRIP2 UCHL1 REEP5 VEZT RIOK3 SCG3 VPS28 PABPN1 AKAP9 TERF2IP PPP2R5B OPTN FKBP1A KALRN CACNA2D1 TBCA GABARAPL1 DNER ZSCAN9 RAB7A PAK3 L1CAM RTN2 PLPPR2 LSAMP SLC17A6 TMEM169 FZD3 ADGRL3 SMARCAD1 TTC3 ZFHX4 IGFBPL1 KIF3C ACTG1 TIMP2 CLTB PRSS23 KIDINS220 DPYSL5 CCDC112 BRSK1 PCSK1N BEX2 ENC1 RTL8C TRAF4 CADM1 DLG4 KDM1A NDRG4 SYT4 KDM6B PHYHIPL MRPL44 MAPK6 FAM89B LRRN1 FXYD7 PCGF3 MTMR4 GPC2 OS9 DRAXIN ROBO2 MIB1 SYP PLXNA1 NKAIN3 APLP1 ANKS1B SELENOK BASP1 AP1S2 MINDY2 EFR3B ACSL4 SNRNP27 ATP5F1B TBCC CCDC92 BRD3 TUBB4A GLRX VAMP2 AKAP6 GREM2 NALF1 PHF21B AUTS2 MAP6 ATP6V0B EXOC7 GJD2 FOXP2 MAPKAPK2 SMIM18 DTD1 ISCA1 ACHE HTATSF1 DPYSL3 MYO10 NREP GRB2 HDAC5 SOX11 GADD45A MRPS11 ACTR1A FNBP1L MTX2 SCARB2 PCDH17 MAP1LC3A TRIM13 BTBD17 SPATC1L STMP1 CDK5R1 ARHGEF26 GNAS APC2 ACAP3 VSTM2B TMEM132A PRMT8 MYCL SRGAP3 ITGB1 NFASC PRKAR1A NSG1 ARK2C MARCKSL1 SCN3A RUNDC3A DDX5 SPHK2 SAT2 PSTPIP1 OGA SPSB4 ADGRG1 MAPK10 SDCCAG8 PCMTD1 RUFY3 RPAIN BSDC1 NEDD4L ATP6V1G2 GLUL CPEB4 SBK1 B3GALT2 ARMH4 ADCYAP1 AKIRIN2 GRM2 TIMM50 PAK2 SYT11 PKIA INSM2 TCEAL7 RAB3D TBPL1 RPS6KA2 ATAT1 RAB1A SCRT2 ROBO3 PSMD14 UBXN1 EIF4A2 PLPPR3 AP5M1 UBE2D1 C1orf53 ABCA1 NEUROD4 NUMBL PTPRG TMTC4 PODXL2 DYNLRB1 FJX1 NGFR GSE1 SMDT1 GRAMD1A THBS3 CAMK2N1 INA PPP1R15A CHMP1B ATP6V1E1 DYNLT1 SNAPC3 RB1CC1 ARL6IP5 PGAP1 JAKMIP2 KIF1A CPE
